Source: Rummagene, which extracts columns of genes from supplementary tables. Genes are given as human symbols even where the study used another organism, and not in the table's order.

Genes (2309): GCNT1, H2AC14, TRIM17, PSD3, DPP3, PARP14, NDUFV2, GTSF1, ABCB10, MRPL13, MCF2L2, E2F7, TMEM232, SPRN, FCGR2C, H3C15, USP5, PARP12, CORO2B, RECQL4, FHL2, CREB3L1, KPNA5, CHRNA2, PACSIN3, STEAP1B, AMY2B, IGLL5, CENPU, SPATA21, RAN, ZNF540, XAF1, TMOD2, CDH26, L3MBTL3, MT1X, STKLD1, POLQ, PDC, ADM, PTPA, SEC11C, ADAM8, PLEKHA1, DCBLD2, SCG3, SLC45A3, PPIF, XRCC2, SHISA3, KATNB1, H2BC13, MPHOSPH6, GRHL1, CETN2, FOXM1, TEDC1, DNAJB5, MCUR1, TPX2, CD180, PCBD1, SMAGP, VAV3, FAM236B, ZNF181, RGS10, EBNA1BP2, ARHGAP11A, ITGB3, GBP7, WDR76, AMY1B, CNTNAP1, MZT2A, FMO5, BATF2, DIAPH3, H3C14, OCM, SYNM, RGS2, PDCD1, GRAMD1B, NLRP14, RFC3, IL21R, IQGAP3, ALKAL2, RASA3, JPT1, FADS3, CAPN3, PARVB, WNT10A, PPA1, LRRC18, TMEM86A, MRPS12, TIMP3, CCR10, SKA2, PTPRS, BTNL2, CENPH, ERH, MYORG, MYBL2, FH, SLC16A1, DCST2, ADM5, BLVRA, GYG1, TEDC2, EDEM1, AKAP12, H2AC21, SMC4, ATP5PF, RUVBL2, SEM1, H2BC26, KNSTRN, PRKCH, DNPH1, ORC6, SNX22, UPK3A, GNGT2, CA14, NLRX1, GLIPR1, EFCAB13, HOXB2, IGF2R, IL40, C1QBP, RHOXF2, CD96, TGFBI, NRSN2, SCYL2, PTTG1, RAB37, ETFBKMT, ZNF835, OFD1, RBM47, ZNF546, LOC105377805, HSPG2, KANK2, DYNLT2B, RIPOR2, OTUD7B, SMTN, TIMM13, RUMY3, CSF2RB, PCDHGB6, TUBA1C, ZNF397, PKM, GPT, PLK4, NLRP7, RUNX2, HSP90B1, UPB1, HMGN2, LYG2, USPL1, CDHR1, DNHD1, SBK1, ODF2L, SAMD3, AMN1, DGAT2, CRELD2, ZNF582, PSMC3, SEMA7A, SLC47A1, XBP1, COL28A1, PPP5C, FCRL2, SLC15A2, TCF4, ENPP2, HPDL, ACER2, NRIP2, FAM131C, SYT9, TMEM63A, F2R, TNFAIP3, PDIA5, THOP1, CDK5R1, GRIK4, MYH7B, UBL7, SH3BP5, DHFR, PLAC8, LOC124904077, PRKN, P2RY2, OSTC, MTFR2, GTSE1, FSIP2, CASP5, NRP2, KIF23, TRAIP, DBN1, RUSC2, ALOX5, HAL, LDHB, SPC24, ZNF385A, GALNT3, ZSWIM5, C18orf32, DNAH11, LRATD2, IL1RN, TCL1B, GOLGA8M, IL7, GAB4, HAS3, HPCAL1, MCM7, CTAGE6, ZNF205, NICOL1, GOLGA8Q, TICRR, WIPF3, FZD6, MTHFD2, MICU3, HERPUD1, ASS1, TANC1, OR52N4, PTGS1, ABHD17C, TP73, TCEAL9, RNASET2, DISP2, ANKRD61, POTEJ, PDE4D, LRRC25, PLEKHF2, P2RY6, IRGM, TST, PPIB, MICA, ELOVL7, NT5DC2, MANF, H3C10, SEBOX, H2BC7, BACE2, LOC124905733, DMC1, OR10A4, SNRPD1, MAML3, UQCRFS1, LTA, GOT2, AMY1C, SLC22A23, IFIT2, C4orf46, PADI2, C16orf95, PYGM, CCDC150, GLYATL1, KEAP1, TNK1, H2BC17, PARK7, GJC1, FANCA, ZC3HAV1L, SERHL2, REXO2, DBI, TCEANC, SLC18B1, GCOM1, LOC124901449, GRTP1, ATAD3A, SLC10A1, LRRC20, UBQLN3, MRPS15, CKAP2, TTC9, SIGLEC5, ZNF215, AMY2A, GNB5, MUC8, CDR2, ATP7B, NAPSA, CLEC4C, IFIT5, LOC124902806, ECHDC3, LOC124906992, DNAJB11, ARRDC5, ATP5MJ, FKBP14, DNA2, ARMCX4, SCAMP5, QPRT, CCR2, AARS1, NDRG1, PRDM8, C22orf23, FAM81A, TRIM74, LOC124900837, CD40LG, SEC61G, ERAL1, SLA2, BAIAP2, PGAM4, GRAPL, PTRHD1, SURF4, PCDH12, SULT1A2, SYNJ2BP, CXCL9, IFIT1, KIF24, ZNF33B, DPF3, BTD, CTPS2, OR52B6, PLK1, SAMD9L, LAG3, SRD5A3, BACH2, GRIP1, ASXL3, STXBP5L, MATCAP1, DENND6B, CCDC154, GPHA2, DAAM1, MNS1, ADAMTS7, IFNK, SRXN1, KIFC1, CDC6, PRDX2, GLYATL1B, EI24, KLHL24, MRC2, CASS4, SMO, AFMID, CCDC28B, BCL2L10, RRM2, TMED6, ANGPTL1, DEPDC4, WDR86, KLHL14, NSDHL, LSM11, TMEM200B, FBXO5, CSGALNACT1, ERICH3, TTC21A, ANXA5, STMN3, SMAD3, ARMH2, KLF2, SFMBT2, STOML2, CRYBG2, ZDHHC19, MRPL51, PSMC3IP, NOMO2, OR2L8, ACAT1, SLC22A7, LOC124906582, CARMIL3, C1QTNF6, PRKAR2B, LSM5, CDKN2D, PASK, ANGPTL2, LIMS1, TJP3, IL12B, HSF2BP, GART, ZNF763, SCD, CDCA2, CR1, CTSF, OR51M1, SLC10A5, ZNF214, ARVCF, CEBPA, SSR3, PSRC1, TPST1, TRAM2, H1-7, OLA1, OLFML2A, PAICS, H2AC25, ANXA2R, AZIN2, TNS2, L2HGDH, SLC60A1, POGLUT3, ECT2, GIMD1, TMEM106A, RACGAP1, UCK2, PIR, H2AC13, CARM1, EHD4, CEMIP, MMRN2, NOMO3, EPSTI1, H2AC4, DDR2, ZNF483, SYNDIG1L, ATP5MK, ITGB8, LOC112268384, GPRASP1, BHLHA15, MYBPC3, GNG7, BCL2L15, ENDOD1, AIFM2, MS4A4E, EML6, ZNF879, SAPCD2, CARNS1, TTC12, ACMSD, RUMY2, MORC3, RAP1A, SH3RF1, ERN1, GRAMD1C, MTHFD1, DTX3, TNFSF12, DUSP5, SDC1, CKAP4, PRELID3A, RPL39L, OR52P1, TTF2, SLC29A1, COXFA4, UBE2J1, SIGLEC14, JCHAIN, GGH, GTF2IRD2B, GLP2R, CACFD1, LOC105379504, S100A14, TBC1D16, PREB, IL9R, KCTD19, ZFP3, SAE1, SCARB1, H2AZ1, HHEX, NCAPD3, COPG2, PKD1L3, CCDC15, IL6, NPIPB6, MANEA, OXT, CCDC80, ID2, ST14, PLET1, NKX3-1, IL2RB, CRYZ, FFAR1, SYT15, TRIP13, DMKN, SLC44A1, TNFRSF8, SCIMP, H3C11, ICOSLG, EVC, FKBP1C, SEC61B, RASAL1, AHCY, CKB, WSCD2, SAP30, CHCHD1, DRC3, DACT3, VEGFA, CIPC, GAPDH, STT3A, DYNC1I1, POLE, BSG, TIMM17A, AVEN, ZNF367, PGAM5, DSTN, PHLDA1, AK9, TFDP1, PLEKHG7, CENPW, EPHX1, ATP10D, TNFRSF18, MYO15B, HYDIN, ZNF714, RAD54L, ARHGAP23, H2BC9, WNT16, CXCR6, SLC6A4, NACC2, ZNF497, CDIP1, FAAP24, AURKA, CANX, PELI3, IZUMO4, PGM1, DDIAS, RCAN1, REM2, SCCPDH, VOPP1, DCC, PPFIA3, HID1, NSD2, ENO1, STAM, H4C1, PSAT1, SNRNP25, CALD1, SCML4, NUSAP1, SCML1, EYS, SNTG2, GSTO2, SLC6A12, PLAG1, IL24, SLC22A4, RDH10, IGSF22, BRSK2, IRAG1, MAPK6, FECH, CYP2A6, STX7, PTGER4, NCAPG, TUBB2A, KIF11, TEX53, MPP7, ASF1B, SEC13, FASN, OTUB2, C17orf58, CMPK2, TRPM5, TGFBR3, AP3M2, SGPP2, DHRS9, ZNF652, TMED2, CHST10, H2AX, TMEM74B, RNFT2, PCLAF, LOC101928044, TMEM198, SDC4, DOCK9, MARCKS, RSPH1, MYL9, LOC112268307, UQCRH, RFTN1, BTLA, CHPF, UBE2S, SLC34A3, APOL3, NOXA1, JADE3, OXCT2, SACK1D, PPIAL4F, MCM10, TGM2, PRRG4, FKBP11, TOP2A, CLEC2B, FAM174A, NRG4, EPS8L1, MTCL1, H2BC6, MYO1C, WFS1, PITPNC1, L3MBTL4, ABCA1, UACA, TBC1D9, HSPA13, GBP4, KLF3, LOC124903671, LOC105370092, CD300A, H4C6, KIF7, CFAP68, LIPT2, C1orf216, DGKH, ACKR5, NDUFB6, ATP5MC3, SMS, DCTPP1, CD9, CD72, ANXA2, DLGAP5, TRIB2, KIF22, MTX1, GRAP2, PTTG2, ICAM1, AANAT, SMCO4, UBE2C, CENPF, CRIP2, SLC1A5, HDLBP, SMAD9, SHOX, LDHAL6A, H1-10, ZNF208, FCRL5, CD244, CENPE, RGCC, TMEM184B, RNF157, MND1, P2RX7, WIPI1, ROMO1, SBSPON, ZNF618, TRPV3, SCN4A, PPIAL4E, PSTPIP2, GPD1, THBS3, TMEM258, TXNDC17, MYOCD, VCP, SEPTIN3, HOXA1, MMD, MCM4, GRIA4, RETREG1, TNFAIP2, ARHGAP32, RUMY4, CAMK4, PSMB5, COLGALT2, ETS2, WWC1, LDAF1, TMEM220, ZNF517, TRANK1, BID, CA11, OR51I2, TLR1, CKAP2L, PABPN1L, MAFF, DBNDD1, NT5C1A, WDHD1, KIF21A, ZBED2, NECTIN3, TMEM8B, TUBB3, CEMIP2, MATN2, CFAP57, TUBG1, SEMA3D, FAM117B, MRPS27, LMNB2, PDIA4, DNAJC3, COX8A, ZMAT1, NFAM1, DPYSL2, TNXB, NACC1, KCNH8, CHST2, IL4I1, CAPN12, GINS1, CREBRF, DNAH10, CERKL, TOX2, FCER2, HEXD, CRIP3, CDCA3, SYN3, SLC8A3, TIAM1, NT5DC4, EPB41L4B, FBLN2, LOC124905403, CP, CEP112, TYW3, EPCIP, COPE, GNPTAB, SHMT1, ZCCHC18, POTEI, CHST15, TGM1, CX3CL1, CNTNAP3, NNAT, PRCD, CC2D2A, F5, BAG3, PMEL, CRTAM, CLDN23, FRMD7, IMPA2, SAMD4A, NUGGC, GINS2, REELD1, LMAN1, TRIM9, CDHR3, MS4A14, TSPOAP1, HJURP, NDC80, TRIM73, MACIR, ESPL1, DSCC1, TSC22D3, CLPTM1L, YPEL1, CPEB4, CCDC88A, SYTL2, IRS1, ALPL, LOC124904395, HLA-G, NUDT8, OR2H2, CPNE5, CCDC200, CNTNAP2, NDUFA1, SKA1, HMOX1, ZNF300, TRIM22, CDH3, SERPIND1, SLC25A10, CDC45, BEST1, C1orf162, ASMT, ESRP2, NET1, COQ3, BATF, SYNGR1, ARHGAP44, CFAP54, ACSM1, RBMXL2, POLR2L, PRDX4, CAMK1D, LMCD1, H2BC10, LGALS3, LPAR6, CSRP1, ZMIZ1, BIRC5, CEP170B, H4C3, FGR, MAMDC2, HYOU1, ACOXL, DDR1, OR2L5, ARMC9, H2BC3, SPECC1, OPLAH, PHF1, ELL3, NUCB2, BRI3BP, BRIP1, AVPR2, MELTF, SFXN1, PNRC1, HIGD1C, BIK, MAP1B, ST3GAL2, TALDO1, LAIR1, LOC105374341, MZB1, OR2L2, SPDL1, TAS2R5, NQO1, CENPM, LOC124906661, H2AC11, NHSL2, BCL7A, SLAMF6, CABLES1, BAGE4, TIE1, DCLRE1B, OR6A2, NAGA, SMLR1, CCNE1, BIVM, PANX2, TMEM97, OR13A1, ZNF283, PCMTD1, ARHGAP11B, LTBP2, TMEM106C, STMN1, UBXN11, SLC1A4, FOXRED1, LOC112268145, MEGF6, ERI2, NBPF1, TAS2R4, FAM236A, PRDX3, STRIP2, LOC124903619, PARVG, SOCS6, CCNA2, FGFBP3, IGLL1, SEPTIN8, GRK5, PBK, MPIG6B, CLSPN, EED, DEPDC1B, BTN2A1, LOC124906578, FTL, LRR1, ZNF441, CAPRIN2, SLC31A1, GLRX5, BOLA3, SYT2, H1-1, ISOC2, COL6A3, HELZ2, TNFRSF13C, GLMP, MMP28, ABCA2, DNAI3, TTC34, TEX30, WDR5B, ALDOB, IGF1, WNT4, HMCN1, SLIRP, GOLGA6C, ATP5MC1, CELSR1, ATP8B4, FBXO43, CHDH, LOC124906938, VASH2, PLCH2, MPST, CATSPERG, PDE7B, STIL, MMP24, OVGP1, IFI44, H3C4, CYBRD1, SLC41A2, EFCAB5, TNNT3, TAF1A, IRF1, CEP97, DOK2, DHRS3, SRSF12, MDH1, CFAP263, ACTG1, GOLGA6A, ZYG11A, POP1, INCENP, CD58, SIX5, PCP2, RPS19BP1, TAS1R3, MKI67, ZC2HC1C, GPR150, SELPLG, SHISA6, HDIP1, TSPAN5, NIBAN1, FBXO39, FOXO4, ORC1, CTLA4, HLA-DPB1, LOC124905668, CHRNA5, NPTX1, NPM3, LYL1, AIFM1, CENPA, TRIB1, LOC124901580, TAS2R3, FAM149A, ABCB4, KCNJ9, PSMD8, MGLL, PRR11, SMOC2, ZNRF1, PIM2, REXO5, EME1, FOSL2, COPG1, LOC124905558, SGO2, GOLGA8R, TRPC1, ACTN1, ZNF667, CHAF1A, DNAJB13, SMIM38, ABCC2, TENT5A, SLC35G6, NDUFS6, EPOP, WDR97, PROX1, PIM1, MAGED4B, PROM2, HLA-DPA1, NR4A3, IFITM3, GGTLC2, ACAA2, FRAT1, EVC2, DEGS2, RITA1, CAPS, ERVH48-1, H2AC16, LOC124904792, C19orf18, IL17RB, SPOCK2, NT5E, DEXI, ZC3H12B, IQCN, H4C2, ASRGL1, ITM2C, SLC6A16, NEIL3, LMNB1, ICMT, GLCCI1, KIF20A, PYCR1, TRIM47, UHRF1, FHL3, EDN1, TENM4, SLC39A7, BDKRB2, TESC, TWSG1, LOC124900576, DONSON, RHEX, TIMM8B, TANC2, PCDHGB7, CDC42BPA, CCDC167, CEP55, PLAAT3, HLA-DRA, ADGRB1, BRCA1, GBP5, GSTP1, HELLS, CHAF1B, PLA2G10, RRM1, C13orf46, LIMS4, KDM7A, CA13, SAMD10, UAP1, CENPO, CELF4, METRN, LDOC1, BUB1, EIF5AL1, ALDH4A1, TNFSF14, FOXD4L5, MYO6, ATP5F1B, NDUFB1, ZNF44, H4C4, NPIPB7, PAQR4, ALDOA, JAML, CPED1, NME8, OR2L13, SEMA6A, FBN1, E2F2, LIX1, DTL, ACOT7, CALU, H2AJ, RIMS3, HEATR4, IL2RA, ADGRD1, FAM114A1, LARGE1, PLTP, SPC25, BMAL2, EBP, LOC124904409, H3C2, CACNA1B, IQGAP2, NME1, FKBP5, POLR2D, KALRN, LOC105373071, CD276, SOCS1, KIF2C, COX6C, KLHL10, TBC1D8B, CDC25A, TP63, SMC2, LRCOL1, CCL22, BCL2L11, ADAM22, SLC30A4, TCF7L1, VPS25, WNK3, KCNG1, FAHD2B, CACNB4, C1orf56, RNF150, GOLGA8N, NCAPD2, SEC24A, CEP41, MTMR10, CDK18, SCN3A, MAGED1, RAD51, HASPIN, UBAP1L, MYH13, SLC16A6, DCTN3, ZNF577, NINJ1, P2RX1, GRID2IP, GRAMD2B, CD22, SLC5A10, RHOH, CENPK, PYROXD2, BUB1B, BCAS1, B3GNT8, H2AC12, RNF212, APOBEC3B, ATF5, DTX3L, PSPH, MILR1, WDR18, TFRC, IL7R, PTPRG, ZSCAN1, UTRN, TXNDC5, CRIP1, KDF1, WSB2, UBE2E3, LIPT1, RASSF4, BSPRY, MOB3B, ATP1B3, RAB40B, RALGPS1, PLOD1, CEP128, MRPL16, AQP3, CARD14, MAJIN, PAIP2B, SUSD5, CACNA1F, KCNC1, TMEM67, NDUFS5, SPATA6, LRIG1, FUOM, ZFP14, TUBB2B, ARAP3, AMT, CNN3, DNASE1L3, YIF1B, IER3, DDX60L, GCAT, PRC1, DMXL2, TVP23A, H2AC17, H3C8, MTFP1, MZT2B, CA5A, LCN10, MAGED4, DEPDC1, PEBP1, CLMP, KMO, PSMA5, NR6A1, SRGN, APOBEC2, LOXL2, GOLGA6L2, AURKB, ATRNL1, AKAP6, FYCO1, XYLB, BCL2L1, POP7, CENPS, HMMR, TACC3, DYNLL1, TIGIT, PHGDH, PILRA, GOLGA6D, KIF18B, YWHAH, FSCN1, FIGNL2, P2RY14, SEPTIN11, MCEMP1, LMNA, ZNF727, ARRDC2, FBXO16, ACOT1, RHBDL1, TLCD4, FRY, SETBP1, ZC3H12C, UGT8, ARHGAP10, ARL11, HIC1, GPM6B, GOLGA6B, GALE, MAF, ARHGAP22, KDM4D, SNRPC, TTK, PFN1, SKA3, CFL1, PLAAT4, B4GALT2, PARM1, ATOX1, EHHADH, MAP2K6, GLYATL2, MYOM2, GPRIN3, VSTM4, ZCWPW1, ESAM, FNDC3B, ITM2A, CNFN, SLAMF7, KNL1, PHLDA3, CD82, GNB3, CTAGE15, COL18A1, PRF1, HMGB2, STX11, NFIX, HMBS, WNT2B, ZNF239, CATSPERT, NANS, HOMER2, COL24A1, RMDN2, CORIN, H2BC11, ACSM3, CHST7, LEF1, ATAD2, KCNH2, SQLE, NTNG1, ZNF135, KCTD1, ZNF112, MYDGF, FRK, CIP2A, H4C8, CACNA1C, EPPK1, ABCG8, CABP4, SLC7A5, DUSP28, NSUN7, CCDC194, MS4A6A, CKS2, DUSP4, MBOAT2, LOC124905677, MRAS, FANCI, AAK1, CDC7, SCN10A, CCDC34, SYCP3, NDFIP2, TYMS, ABCB1, CDK2AP2, ANLN, PPIAL4D, SSBP2, KIF18A, LARGE2, LYVE1, BBC3, RGL1, PCDH9, DCBLD1, MAN1A1, LIME1, INKA1, HERC3, CCNB2, NDUFS8, H2AC15, NFIL3, LRRC32, KDELR2, TPM4, CYB5R2, DTYMK, CCN2, MRAP2, LILRB4, AHNAK2, CNMD, RBFOX3, HSD17B13, TTC23, CCL3, CD70, DCAF12, MINAR1, CDC20, SLC35F2, DENND3, HCN2, PGD, VSIG4, HAVCR2, CDKN2A, TCL1A, BTN3A3, CCDC30, NR3C2, CROCC, FRMD4B, YPEL2, ZNF318, CLCN5, ATP5F1A, RUNX1T1, PNPLA7, GPR34, TRIP6, DNAJC9, GGT1, PRDM1, DGKD, CDCA7, COL9A1, LGALSL, NOMO1, CD151, H2AC19, SEMA4B, CALM3, AEN, NCR3, HEMK1, ANAPC15, SRGAP1, USP27X, SIGLEC16, SLC25A15, ALDH1L2, WDR12, MRPL23, DPEP2, H2AC8, MAK, TREML1, SLC43A3, SLBP, MARCHF1, MMP24-AS1-EDEM2, RSAD2, ZNF467, CKS1B, SACK1H, TTLL7, OLFML1, H4C12, SAXO4, TJP2, HMGB3, NAA38, SLC3A2, GYS1, MT1E, AASS, LRP8, PRSS2, ASPM, EZH2, IFI44L, TIMP2, GPX6, YARS1, YWHAE, MCM3, PIF1, CLCF1, AUTS2, ZNF19, TKT, OSMR, TUBB, TCTN1, RASA4, FAM78B, CUBN, SLAMF1, SCART1, MELK, WNT5B, ALDH18A1, KNTC1, LNP1, ZWINT, H4C15, CNKSR3, RHOBTB3, ULK2, RBBP8, ZFP2, SLC25A20, LOC124902694, ANK3, PPP1R7, POLD3, AGR2, BCL2L12, ZBTB12, CENPN, TAPT1, SHCBP1, NDUFA6, PTP4A3, NEK2, ARPC5, DNAH9, TMPRSS2, HDGFL3, PLEKHG4, C21orf58, SHISAL2A, RFLNB, HMGA1, AK8, TSNARE1, MXI1, SPTB, H2BC4, TEAD2, ARSD, VDAC3, FBXO32, PLEKHA7, DLK2, SLC22A1, RAB3B, LOC101060445, LINGO3, CACNA2D4, TK1, PXMP2, CTSH, ZNF704, ST6GALNAC3, CACNA1D, NTHL1, MYLIP, PRICKLE1, SPAG5, PIANP, ABCD2, CTTN, FEZ1, GCSH, CHEK1, LOC124905139, TPRG1, RDM1, EBI3, HERC6, HROB, CDKN3, CLDN14, UQCRQ, CELF6, ZBTB42, UBALD2, PRKCE, ZNF223, COL6A6, EEF2K, CORO6, CALHM6, SORT1, MAGEH1, KHK, RAD51B, CHCHD2, MORN1, DRICH1, CDK6, NAT14, MEX3D, PPIAP59, LONRF2, FTCD, HTRA4, ARL4D, ZWILCH, MXRA8, PTPN14, TK2, PKMYT1, DENND5A, PSMD14, STAR, CD101, KCNA2, SRM, GKAP1, ALYREF, RGS1, MMP17, DPYD, CDK5, CDK1, NHERF2, SPON1, RAD54B, CXCR3, CDC25C, CLEC20A, G0S2, CXCR4, FABP5, BSN, GOLGA8O, LOC124906793, GNG8, FRMD3, TUBB1, IPO5, GPR61, PLXNB2, SLC39A8, CKLF, AMZ1, REP15, ANKRD9, TROAP, CAV1, VANGL1, NCF2, IFNG, SEC14L1, ALPK1, CPM, INPP5A, GPI, CCND1, DLL1, PLEKHH3, TMEM256, AVIL, TNFSF9, LOC124906494, TXNRD3, CINP, ABCB9, SNX24, MYO1D, ABCA9, DRAM1, PPP1R14A, MRPL37, CNTD1, BCAT1, PTGIR, TMEM14A, AK5, NR1D2, MREG, H3C12, MYB, STEAP1, POU5F1B, CADM1, PCCB, KLHDC1, MYL12BP2, EFCAB12, CACNG5, E2F1, RASA4B, BZW2, RNASE6, PIMREG, FKBPL, DSG2, ZNF333, FRMPD1, SHMT2, LOC124903162, ATP1B1, ANP32E, LHFPL6, GFI1, PARPBP, MRPL36, CHN2, GDPD5, ANTXR2, NUAK2, RASGEF1B, WEE1, NEB, CREM, IFIT3, TUBA1B, GLI1, CDT1, ADAM28, PLEKHH1, FAM228B, CCNE2, CTNND1, PSMC2, FRRS1, SATB1, VDAC1, FLT3LG, SESTD1, LIMA1, SCX, SCNN1D, GABBR1, FOXJ1, NOL4L, NLRP1, CXCL17, EIF4E3, DCDC2B, PPP1R1B, ALG2, SNRPF, POU2AF3, LOC124908038, PARD3, CDCA8, LYPLAL1, FITM1, SEPHS1, F2RL2, FCRL1, BTN3A1, H4C9, HSPA6, IRS2, PAK1, SMIM18, H4C14, LRRC59, RICTOR, DMRTC1B, MAD2L1, BAD, SUB1, LOC124906086, HCST, ZC3H12D, PDE4C, CENPP, EPHA4, IL15, MDK, H3C13, CENPI, LOC124906740, PPIAL4C, ESCO2, PATL2, CNKSR1, TRAF4, CD38, AKAP7, CREB3L2, UBE2T, LOC124907523, GGCT, SNX2, IL23A, CCNF, CD80, NDUFC2, ITPRIPL1, YES1, GRHPR, PDE4A, FILIP1L, KIF14, PIK3IP1, ADAM9, KIF15, RAB38, RALGPS2, IGF1R, SLC25A3, NABP2, NDUFAB1, LDHA, PTMS, PRDX5, PRDX1, HBP1, LFNG, ERCC2, HDGF, PGAM1, ADARB2, SERPINI1, TNFRSF4, COL9A2, SIGLEC15, DYNC2H1, CFAP44, SLC16A11, RTTN, FASLG, PRSS21, TNFSF4, SLC24A2, TFPT, ADD2, OR10AD1, CCR6, ZNF697, HPSE, WNK2, SDF2L1, GBGT1, GAS2L3, ZNF709, DHCR24, KANSL1L, IL32, EPHB6, DNAH3, GLDC, GTF2IRD2, POC1A, GJD3, FEN1, SLC43A1, H2BC12, LMNTD2, AMY1A, CAMK2N1, RXFP4, GINS3, SLC38A11, UBQLNL, TNFRSF17, ITPKA, RPN2, MASTL, SUV39H1, ACVR1B, RUMY1, TXNIP, IFI27L1, IL11RA, SLC22A5, IL6R, KIF26B, H4C13, FHIP1A, TNFSF11, FCHO2, TXNDC11, CRYM, RPL26L1, ARID3A, H3C7, ADAM20, LASP1NB, H4C11, LOC124905666, FADS2, COX5A, MYL6B, PXDN, MIMS2, OSBP2, HSD17B10, RANBP1, RASSF6, CPHXL2, PTPN7, CCNB1, CACNA1A, ZNF844, OR56B1, ABCA6, CXCL16, LRRC36, LMTK3, LOC124906547, PCNA, HEMK2, MYO7A, CTSW, CBX7, PPIA, SPON2, TEKTIP1, SAP25, NCAPG2, SOWAHD, SELENOS, RAP1GAP2, CLVS1, CDCA5, SOD1, ZNF536, PRDX6, DIRAS1, NDUFB7, TREM1, STPG4, LOC400499, CNTLN, RARB, IGSF3, CDC14B, DCLRE1A, MRPS33, BTN2A2, RFC4, MEGF11, HLA-DOB, TTC39B, CDK2AP1, MT1F, DLG5, CDKN2C, ZNF337, SPATS2L, LILRB2, LOC105371932, RRBP1, N4BP2L1, PIWIL2, HIVEP1, SMIM14, HERC5, HPR, PELI2, ERICH6B, PIK3C2B, L3HYPDH, H2BC14, ZNF502, GLA, ACY3, ZC3H6, NIPAL4, RASGRP2, OBSCN, ITGB4, GZMB, SEC24D, FAM13A, CEP19, MX2, CLMB, ITIH2, ADCY1, PODNL1, CRYBG1, FRMPD3, PRSS12, SEZ6, RPS6KA5, MFSD2B, SPN, H2BC18, CDH1, DOP1B, RBMS2, CKAP5, SPCS1, NUF2, RUVBL1, RIGI, BTNL9, LOC105369787, C17orf67, ST6GALNAC4, KCNMB4, SLC36A3, ADTRP, OPTN, SSR4, LOC124906397, CMTM3, COMT, PANK1, SLC25A5, CPT1A, TSBP1, AICDA, TONSL, CYC1, SLC3A1, SYT15B, COL19A1, RNF43, ATG16L2, SOCS2, RAD51AP1, BTBD19, TMEM184A, FDXR, ARPC1B, MDH2, ZCCHC7, GMPPB, CSNK1E, PAFAH1B3, ELL2, FOXC1, TOMM40, CEP15, H2AC18, AIRE, AUNIP, SLC35B1, UNG, TMEM237, CFB, PLIN3, C16orf54, KPNA2, TMEM45B, PERP, CDC42BPG, DDX60, NOS2, STAG3, EPDR1, SLC26A1, SLC19A1, SLC39A14, MSRB1, TUBB4B, TXN, CAMSAP2, EXO1, POU3F1, CXCL10, SIRPA, PHEX, ZNF516, ADGRL1, COL9A3, ATP5MF, MCF2L, H1-5, FCGR2B, FMN1, ACVR2A, SELENOM, CELF3, MT1G, VDR, HIP1, NANOGP8, MIS18A, CPVL, TAFA5, HSD17B8, PSMB2, OR2I1, MCM6, ZNF853, CD1D, AHR, TCF19, LZTS3, POTEE, FCGR2A, LGALS1, BLMH, ADAMTSL4, ENAH, DUT, PKD1L1, PMVK, CHRNB2, DIPK1B, CIITA, BLM, CALB1, TET1, DIP2C, HACD1, GPR3, HORMAD1, CALR, BCAP29, TTC7B, SEC61A1, SYT11, MIXL1, ITGA5, COMTD1, NLRP3, CRB2, RAB33A, MCM2, IDUA, DCPH1, SRP54, H3C1, VARS1, CTNNAL1, CCSER1, GMNN, ABCB6, RDX, EVL, CCND2, GAB3, PHTF1, TMEM204, PLXNA1, ZMYM1, TREML2, RIBC2, RPN1, ERP27, FAM161A, XCL1, GMPPA, E2F8, PDIA6, RCBTB2, PIGX, CETP, VN1R1, SPRY1, IRF4, CD226, COX6B1, SEMA4A, SAMD7, POMP, TXN2, NCAPH, ZNF471, ZBTB16, CCL17, OIP5, IPCEF1, FAM174B, OR52D1, SSTR3, TRPC5, P4HB, SMTNL1, WDR62, RHBDD3, SYTL3, CASP3, CFAP53, ARL13A, KIF4A, METTL24, ALDH7A1, APOBEC3A, TNFRSF9, CIT, CCDC183, ZFP28, DNAH17, MRPL12, EPHB1, ANK1, PWWP2B, MCAT, ANKK1, SLC2A13, H3C3, KCNJ1, PTPN3, SLC6A8, H2BC15, FAH, CBX2, TNFRSF1B, TRABD2A, TAGLN, TMEM229B, LYRM9, C12orf75, RBM11, BANK1, ICAM5, CFAP100, GINS4, TPI1, TMEM238, VPREB3, TNFSF10, POU6F1, CRTC1, DAB2IP, ST7, ESR1, DACT1, KLF11, C12orf42, HSPA5, ADPRM, PRUNE2
Column: 40246_2023_543_MOESM6_ESM.xlsx-MS_CD19-Disorder

Genes (695): SCARA5, PLXDC1, SPP1, STMN3, LYPD6B, SPIRE2, SLC7A14, PODN, FBLL1, PTGDR, FRMD3, TMEM130, ALDH1A3, SCRG1, TNXB, BMP8A, SMIM32, EBF1, DCLK1, IGFBP6, MPP4, NOTCH1, MYH2, MUC20, CACNA2D3, PNMA2, NR1H3, CLEC14A, OLR1, F5, FANK1, AADAC, ANKRD1, SPINT2, EPB41L4B, GPAT2, JAG1, NEFL, PZP, SCIN, LOC124906876, INHBE, COL8A2, KRT14, GPLD1, F11R, PPP1R14A, MFGE8, HEY2, PNMA8A, HSPA6, HLA-DPA1, COL4A3, KRT33B, SLCO5A1, PCSK9, C1orf54, ZNF608, HAPLN1, ANGPTL1, HOXB2, MAP2K6, PRTFDC1, SFXN2, ADGRG6, MTUS1, PDE11A, SERPINB9, UNC13A, PSD, CLIC6, LGALS3BP, HLA-DMB, DENND2A, CSF2RB, SST, NDP, LYPD3, AKR1B15, SHISA9, KIF5A, WNT9A, SULF1, GIPR, F2R, FOXE1, PDE2A, CEMIP, SLC38A5, MAP3K7CL, RGS4, CFAP251, ZNF578, RANBP3L, GPR65, TMEM233, CRABP1, VSIR, ACTA2, LOC105373989, MROH9, ADAM19, TMEM97, RHCG, LY75, TMEM171, EPHA5, SORBS1, CADM1, GATA6, NEBL, FOXS1, CDC50B, TMEM169, ENC1, GFPT2, SRD5A2, H3C13, GALNT17, OCLN, HOXD10, TBX1, C3orf80, ARHGAP44, PI16, KCNK3, THOC3, HSPB8, RHOU, FRK, TRO, AFAP1L2, PPM1H, TMC4, HOXC10, NTN4, NTSR1, TTR, SKIDA1, CATSPER1, NPAS1, ROBO2, STC1, ARHGAP27, ABCC9, DYNC1I1, KRT31, RELN, PITPNM3, BEAN1, COL21A1, VTN, ZDHHC15, LOC105371216, NME2, HOXC4, CXCL14, CCDC146, DIO2, PYGM, PTGER3, KRTAP1-5, HOXB6, KRTAP2-2, PNPLA4, BDKRB2, LSAMP, MFAP4, RDH10, APBA2, RIMS1, TEK, SERPINB7, SYT9, TBX5, BEND5, SALL2, A2M, PECAM1, C3orf70, FOXF1, STXBP2, GFM1, RAB27B, SIRPB1, GPRASP1, KCNE4, KRTAP2-3, VSTM2L, PCDHGA5, PDLIM5, PADI2, TIAM1, SERPINB4, CORO6, LGR5, AP1S3, BCHE, ST6GAL1, FKBP6, IL12A, P3H2, RGS7BP, DNM1, GAS1, CD36, SLC25A34, RHBDF2, CPNE7, IGSF9B, CXCL12, HSD11B1, PYROXD2, RNF152, CRYZ, LAMP5, KCNJ8, RCOR2, CSMD1, CYGB, PCSK1N, RGS20, GREB1, TRMT9B, INSC, ABI3BP, MBP, HTR1F, ZFPM2, SLC4A3, NCR3LG1, SUSD2, ADGRF5, PRG2, EXTL1, TIMP4, CCDC152, CD55, CSDC2, PRKAR2B, ATP6V0D2, PCDHA4, LIN7A, IL33, ATP6V1G2, NRXN3, AKR1B10, COL11A1, PLAC9, TMEM132B, PCDH7, PLEKHA7, PRL, KRT18, SDK2, NFIB, CLEC2L, FGF14, SLC22A3, PI15, CABP1, IBSP, BACH2, DRICH1, MEDAG, VASH2, MAPK13, GALNT9, PLN, TINAGL1, FNDC1, RERG, POSTN, DTX4, LRRCC1, DPY19L2, VCAN, KCNN3, HSPA12B, DRD1, LAMA3, NRCAM, SAMD3, ECSCR, DDR1, GAL3ST2, HOXD11, GSC, CASP1, GSTM5, HYAL1, LIMCH1, CHL1, SH2D2A, CDKN2C, ADAMTS12, KCND1, ACSL5, FOXQ1, INHBB, GRIN3A, PRPH2, CCN4, APOBEC3B, DKK1, TCF19, KRTAP4-9, MARVELD2, CELSR2, DIO3, CST1, FGF16, ANGPT2, BHMT, EAF2, LMO2, PCSK5, RARRES1, LOC107985043, APOL3, MAB21L1, CLDN14, PTHLH, SNX32, ST6GALNAC2, BST1, CACNA1H, PRB1, MATN3, GABRQ, ADAMTS7, STRA6, ERMN, ANXA10, KCNAB1, TNFSF4, TTC12, LYVE1, TRIM45, EDIL3, GIPC3, LEP, ANKRD29, EN1, EVI2B, COBLL1, NACAD, SCUBE3, CERS4, COL10A1, HHIP, ABCG1, SCG2, APOL1, CDKN3, CMPK2, RASL10B, FRRS1L, RNF125, IGFN1, ENDOD1, NPIPA8, GAS6, PDE3A, DNAH17, LGR4, C11orf96, DCHS1, GNG7, THBS4, EEF1A2, SOD3, ABCA9, GGT5, NKD1, GPR150, IGFBP2, KIAA1549L, KRT19, KRTAP2-4, TMEM200A, SUSD5, FREM1, GPM6A, WIPF3, SCML2, EGFLAM, GPC1, HTR2B, CDH6, CCDC8, CENPU, OCIAD2, TGFB3, SMIM43, RPP25, SLC24A3, SMAD3, NEB, HOXA3, HHIPL1, NEFM, LHX2, HCRTR1, COL5A3, LHX8, ACAN, HOXB3, DNAAF19, PRG4, HLA-DPB1, SLC44A3, EPHA3, PTGER4, LOC124908409, S1PR3, MFAP5, ZNF469, PDE4D, NPPC, SYN1, AMIGO2, ZP3, CDH8, GPR4, SYNM, RTL9, MAP2, WNT10B, GRK5, ISG20, STX1B, CPNE4, AFF3, BAIAP2L1, GPC3, MGAT5, PHYHD1, PSRC1, PPM1L, IGFBP7, ST6GAL2, KRT34, CABLES1, KCNMB1, ADGRD1, BCAS1, PSG2, CHPF, PSG1, KCNS3, ZSWIM5, COL4A4, HLA-A, ISLR2, SFRP1, AP3B2, VAMP1, EFNA2, PRR15, GTSF1, CACNB4, RASD1, CDCA7, SLC47A1, SEZ6L, APBB1IP, LOC124908456, EGR4, TNC, TACR2, XG, WIF1, XRRA1, FCER1G, IL6, TSPOAP1, SPON2, SFRP4, GINS1, NOTCH3, IRX3, HOXD13, H2BC18, KDM4D, ROBO3, DCLK3, DPT, BHLHE40, KCNQ5, SRGN, CAPN6, SLC37A1, IGDCC4, ANGPTL4, DIRAS1, CDS1, RUBCNL, PCDHB7, NKX3-1, PILRA, AKAP12, KLF15, GLIPR2, ARHGAP20, PLPP1, GRIA4, TMSB15A, PRSS51, IRAG1, XKR9, DAB2IP, HMGB2, ICAM1, ENPP2, SYT12, KCNK9, GASK1B, PDLIM3, CNN1, HAND2, ZNF423, LMOD1, SERPINF1, PCDHB6, ISM1, GPX3, PCDHB12, GDPD3, IGFBP5, NEMP2, IFI30, GALNT12, CXADR, TREH, CCN3, SFRP2, MPZ, CSGALNACT1, MGP, SLC1A7, PANX2, FLT1, LRCH2, F2RL2, KCNJ15, TFPI, PGR, RARRES2, KRTAP2-1, FLVCR2, ALS2CL, SLC4A8, KCNK6, COL22A1, BST2, NOX4, SDC2, DCSTAMP, DHCR24, FGL2, MBNL3, PHF19, NPM3, FOXL1, NMNAT2, TOM1L1, CORIN, NALCN, CCDC68, PHLDB2, ARG2, KCND3, STMN2, SHTN1, C11orf91, HMCN2, PRRG3, HRH1, MMP11, NCAM2, RNF180, PILRB, STON1-GTF2A1L, HEG1, HES4, TMEM132D, MYBPH, LAMA5, SYNE2, PTN, TSPAN15, NALF1, PLA2G2A, MYOM3, HEYL, ITGBL1, RASIP1, RASD2, PRB2, SUPT20HL1, HAS3, TGFA, NKX6-1, MAP6, DDIT4L, AQP1, IGSF10, PTPRD, EBF2, OAS3, ZNF880, C1QL1, FAIM2, MGAT5B, CMTM8, SLC4A5, SLC12A8, HOXB5, KCNJ6, HOXB4, CCNO, KRT16, SYNDIG1, SPINT1, IDO1, RFLNA, PRDM6, GALNT3, BEX1, LUZP2, ZNF208, EPDR1, IFIT2, CCDC110, GYG2, RAP1GAP2, BEX4, EGFL6, POU3F3, ASTN1, NTRK1, VSTM4, PTGIS, CDH3, FAM124A, FTCD, VWA7, NMB, ST3GAL5, TSPAN10, INHBA, ADAMTS5, JCAD, TCF7, LTK, EYA4, GPR27, ZC3H12D, SLC9A3, TNFAIP3, HAPLN3, BMPR1B, SLC1A1, ZNF273, B4GALNT3, SV2A, WDR17, NPAS3, NDUFA3, DIRAS3, IL20RA, ABCA8, MALL, SPINK1, RELT, ADAMTS4, ANKH, KCND2, LRRC2, RPH3AL, ARRDC4, BMP6, GJA5, ACAT2, TC2N, WFDC1, BHLHE41, DLK1, SAT1, EPB41L3, ASPN, DEPTOR, HLA-F, PROC
Column: 40246_2023_543_MOESM6_ESM.xlsx-mtDNA_m_3243-Disorder

Genes (430): COL4A4, XKR9, DNAH17, NUTM2B, PSG1, CLVS1, GOLGA6L10, CTSB, TMEM177, DNAJA4, LTB, KCNAB1, PRPF18, CFAP299, TRMT9B, HPCAL1, LCLAT1, SMAD1, NDE1, ZNF516, UBE3D, ARL5C, NDUFA3, ARHGAP11B, LOC124903230, DEPDC4, OCLN, ERICH1, HROB, SAG, KCNQ1, BRD2, FAM149B1, IFT140, NAA11, SNCA, STEAP1B, TSEN34, TARS3, CHSY3, RNF43, IL7, SEMA6A, ANKRD10, HLA-DPB1, SPINK8, EHMT2, MCCC2, LOC124900647, IL1RN, MAF, FTCD, PCP4L1, H2BC18, SBK1, TSHZ2, GLUD1, NPIPB15, PCMTD1, HLA-DQB1, SLC25A26, POFUT3, IQANK1, KIF27, PLEKHG4, ZNF860, C5orf63, CCL4L1, FAM227B, ZNF681, ELOA2, SYNM, C1orf216, CDCA5, HRK, FITM1, TRIM64, ENOSF1, BMP2K, POU5F1B, MEGF11, FAP, LOC124900631, SYT9, CYP7B1, SERHL2, NPIPA9, ATP6V1G2, GAS2, KRT81, GPR21, GOSR2, PLAG1, RNF17, LYPD6B, HLA-DPA1, GPI, CPLX2, PRKAR2B, PCP2, IL36B, LOC124900567, GBP7, RALGAPA2, NAPRT, TRPM5, PRCD, B3GNT5, RIMKLB, GRAPL, MCF2, MYOCD, USPL1, OR2J2, TBC1D3L, POLR1H, PYROXD2, TMEM18, MBOAT7, RCCD1, GPAT2, LOC124904395, TEX53, DHRS7B, KCNIP4, INPP5A, RPS9, LIMS4, CYREN, TFPT, DCLRE1C, CYP4F12, ZSCAN1, WIPI1, WDPCP, FNTB, SAMD3, TBC1D19, ZDHHC11, C13orf46, NDUFS3, ABCB4, SUMF1, ERI1, SARDH, KCNQ2, ZNF66, C3orf52, TPK1, SLC5A9, TXLNA, SNTG2, ZNF813, GAB1, ERCC2, MUC3A, GPR171, ROS1, SORBS3, HLA-DRB1, MAGI2, HLA-DRB3, C2orf66, SLC12A6, ZC3HAV1L, CYP2A6, HLA-C, AZIN2, SCML1, CCDC74B, CYP2D7, PCDHB8, CCDC92, ZNF462, RRAD, HFE, CEACAM4, CENPI, CXXC5, MGAM, ZNF800, CAPS, CYFIP1, CFAP69, LMO1, SULT1A2, TMEM132B, CLXN, ITGA5, MAK, HEATR9, USH1C, CSNK2B, LAMTOR5, HLA-B, MCAM, EPS8L1, HLA-DQA1, APOBEC3A, FLVCR1, TTC9B, HLA-A, POTEI, CATSPERT, HOXD11, SMCO2, CYP2D6, DDTL, GLIS3, SETBP1, MYBPHL, TCF19, ZNF226, MOG, ZUP1, C11orf91, CNTN4, NIPAL4, GPHA2, AK8, NPIPA8, CSAG3, BCKDHB, SGMS1, LILRB5, HLA-G, TEKTIP1, DRICH1, CCL4L2, IMMP2L, PPP4R4, ZNF292, SLC36A1, GARRE1, MYLIP, REM2, LOC107985303, AKR1B10, C17orf67, PGLYRP1, SPC24, MILR1, ACSM3, GALNT18, CLDN10, H2AZ2, PPP1R3F, LOC105378149, ZNF160, PELI2, CFAP73, YEATS4, BCAS4, PARM1, NRIP1, CRIM1, CCL3, CCHCR1, TWIST2, LYPLAL1, SYNC, ERC1, SMYD3, USP28, NEU1, DISP3, ADAM20, RNF175, MUC4, ERICH3, GAREM1, OVCH1, ZNF596, HAPSTR1, LPAR2, SLC2A14, IL9R, SLC34A3, FRRS1, ZNF536, CNTNAP3, SLC6A12, PDGFC, PRKCE, HGD, ETFRF1, TENM3, COL6A6, SYNDIG1L, LYRM9, ZNF599, UTS2B, AVIL, ZNF697, ARMC2, SIGLEC6, SSTR3, PABPN1L, TBC1D10B, SLC25A19, TPRG1, C4B, ZC3H12B, ZMYND19, LILRB2, LRP2BP, GLIS1, CLIC1, MOK, ZFP57, FAT3, PNPLA7, ATRNL1, NDUFA6, GALNT11, TBC1D3E, CEACAM1, ELAVL2, AKAP7, SUCLG2, RDH13, CNOT3, PLCXD1, GGACT, VWA1, MS4A4E, METTL22, TRMT11, GAGE12B, CFC1, PRIM2, ZNF730, WDR86, MRAP2, FCSK, NECTIN3, OR11A1, GDPD5, AMN1, RGCC, ARHGEF16, PDE4D, CELF4, MICU3, AFG1L, AGBL3, ZNF77, NDUFB10, THRB, ZNF782, CNTNAP2, ZNF416, SEMA4F, ANKRD22, OVGP1, FOXP2, ZP3, ZPBP, FLRT2, OR14J1, MRPS18B, PANX3, GABARAP, STRA6, ZSCAN23, DYDC1, CELSR1, FTSJ3, DCAF5, NKAIN3, CNOT6L, SASH1, SPTBN4, RHOBTB3, CFAP100, HIGD1C, ASXL3, TVP23A, PPIL6, TNK2, TANC2, NRM, HMCN1, SPDYE2, SIRT6, NKX2-5, LOC124906086, LRRC37A3, MICA, EQTN, HKDC1, CD70, LYG2, HLA-DRA, PALD1, CNTLN, MNS1, PPEF2, RAB38, HLA-DMB, TNFSF4, RAB33B, ATP11B, KANK2, PIMREG, TXLNB, LZTS3, RPS6, MTFR1, TMEM232, VARS2, DTX2, RNF38, TNFSF14, HNRNPCL2, CXADR, LPA, TBC1D3G, PHYKPL, SOX6, TTC23, ARF3, DCC, RBP5, XKR6, HEMK2, NUTM2E, GTF2H4, GART, IFITM3
Column: 40246_2023_543_MOESM2_ESM.xlsx-putative_false_positives-Unnamed_1
Caption: The number of significant DEGs (abs. Log**2**)  Additional file 2. Genes which were differentially expressed when mapped to GRCh38.p14 assembly but not when mapped to the T2T-CHM13v2.0 assembly

Paper: PMC10594789 (part 3 of 4)
